Paper: PMC11785585
Source: Rummagene, which extracts columns of genes from supplementary tables. Genes are given as human symbols even where the study used another organism, and not in the table's order.

Column: mmc3.xls-相关性作图-Unnamed_1
Genes (7): CDKN1A CDKN2A CXCL8 IFNG IL6 TNF TP53
